Paper: PMC2886156
Source: Rummagene, which extracts columns of genes from supplementary tables. Genes are given as human symbols even where the study used another organism, and not in the table's order.

Column: v1.xml-TABLE_1-Gene
Genes (27): FZD1, FZD10, FZD2, FZD3, FZD4, FZD5, FZD6, FZD7, FZD8, FZD9, WNT1, WNT10A, WNT11, WNT16, WNT2, WNT2B, WNT3, WNT4, WNT5A, WNT5B, WNT6, WNT7A, WNT7B, WNT8A, WNT8B, WNT9A, WNT9B
